Gene lists read by software from the paper's tables and supplementary files (Rummagene). Names were converted to human gene symbols, whatever the organism studied; row order is not kept.

Genes (5): GAPDH, IL6, MMP2, MMP3, VEGFA
Column: fphar-14-1279215.nxml--Genes
Caption: IL-6, TNF-α, NF-κB, and VEGF were followed from previously published papers, as exhibited in **Table 1**  Primer sequencesIL-1βIL-6TNF-αNF-κBVEGFMMP-2MMP-3GAPDH

Paper: PMC10603269
